Paper: PMC8455697
Source: Rummagene, which extracts columns of genes from supplementary tables. Genes are given as human symbols even where the study used another organism, and not in the table's order.

Column: 41467_2021_25853_MOESM6_ESM.xlsx-Supp_Fig_5a-gene; 41467_2021_25853_MOESM5_ESM.xlsx-HYPO-Unnamed_0; 41467_2021_25853_MOESM5_ESM.xlsx-HYPO-Unnamed_16
Caption: and projection (UMAP) grouped by cell group: natural human embryos at D5/D6 (n = 54**2**)  Supplementary Data 2
Genes (94): ABHD6, ADD3, ALDH1A1, AMBN, AMOTL1, ANKRD1, APOA1, APOA2, BMP2, BMP6, CACHD1, CADM1, CALCR, CAMK2D, CARMIL1, CDH11, CDH2, CELA3A, CELA3B, CERS6, CMBL, CNIH3, COL18A1, COL4A1, COL4A2, CPN1, CTSE, DENND2C, DEPDC7, DPP4, DUSP4, DYNLT3, EDEM1, FGG, FLRT3, FN1, FOXA2, FRMD6, FRZB, FST, GASK1B, GATA4, GATA6, GCKR, GCNT3, GNA13, GPC3, GPR161, HABP2, HMGCR, HNF1B, HNF4A, ID2, IGF1, ITIH5, KCNJ16, KIFAP3, KIT, MAP2K6, MARCKS, MTTP, MYL4, NID1, NID2, NOG, OTX2, P4HA1, PAPSS1, PDGFRA, PDPN, PGM1, PHLDB2, PIK3R1, PITX2, POMC, PRCP, PROS1, PTK2B, RGS5, RNASE1, ROBO1, RSPO3, SALL1, SERPINE2, SLCO2A1, SMAD9, SP8, SYT13, TMEM123, TMEM88, TNIP3, TRIM2, VIL1, VWA5A

Column: 41467_2021_25853_MOESM6_ESM.xlsx-Supp_Fig_5b-gene; 41467_2021_25853_MOESM5_ESM.xlsx-EPI-Unnamed_0; 41467_2021_25853_MOESM5_ESM.xlsx-EPI-Unnamed_14
Caption: and projection (UMAP) grouped by cell group: natural human embryos at D5/D6 (n = 54**2**)  Supplementary Data 2
Genes (92): AARS2, ABHD12B, ACE, ANKRD45, APOBEC3C, APOBEC3D, ARGFX, ASH2L, ATP8B2, BCOR, BTLA, CAMKV, CAPG, CASP8, CBFA2T2, CCDC80, CDHR1, CFLAR, CHST2, CPT1A, CREBL2, CRIPTO, CXCL12, DND1, DOCK6, DPPA2, DPPA4, DPPA5, ETV1, ETV4, FAM124A, FBP1, FGF4, GDF3, GGT1, GK, GPRC5C, GUCA1A, HEY2, IFITM1, IGSF1, IL23A, KLF17, LAPTM4B, LDLRAP1, LIM2, LRP4, MAN1C1, MAP4K1, MT1X, MUC4, NANOG, NGEF, NLRP9, NODAL, NRBP2, PBX3, PIM2, PITPNM2, PLA2G4F, POU5F1, PRDM14, PRUNE2, PSORS1C2, RASD1, RRAD, SAT1, SERINC5, SERPINB6, SH3PXD2A, SHPK, SLC16A9, SLC25A12, SOX2, ST6GALNAC3, SUSD2, TBC1D16, TENT5B, TNFRSF8, TRIM56, UBTD1, UNC5B, UPP1, USP28, UTF1, VASH2, VENTX, VSNL1, WNT3, ZIC3, ZSCAN10, ZYG11A

Column: 41467_2021_25853_MOESM6_ESM.xlsx-Supp_Fig_5c-gene; 41467_2021_25853_MOESM5_ESM.xlsx-TE-Unnamed_0; 41467_2021_25853_MOESM5_ESM.xlsx-TE-Unnamed_14
Caption: and projection (UMAP) grouped by cell group: natural human embryos at D5/D6 (n = 54**2**)  Supplementary Data 2
Genes (100): ABCG2, ACTN1, ADAM15, ADK, ALPP, ANKRD6, ANXA6, ARHGAP23, ARHGEF26, ATP6V0A4, ATP6V1B1, ATP8B1, BASP1, C4BPB, CAST, CD24, CD53, CITED4, CLDN10, CLDN3, CLDN4, CYP26A1, DAB2, DNAJC6, EFNA1, ELOVL6, EMP2, ENPEP, FABP3, FASN, FBXL18, FHL2, FOLR1, FRMD4B, GAB2, GALNT10, GATA2, GATA3, GLIPR2, GM2A, GPRC5A, GREB1L, GRHL2, HIP1, IFT25, JDP2, KRT18, KRT19, KRT8, LAD1, LARGE2, LRP2, LRRFIP1, MYC, MYCT1, MYL11, MYO6, MYOF, NIM1K, NPC2, OLFML1, OSBPL6, PALLD, PDGFA, PDLIM1, PIP5K1B, PLAC8, PPME1, PPT1, PRSS8, PTGES, PWWP2B, RAB25, RFLNB, S100A16, S100A6, SH3GL3, SLC12A3, SLC19A3, SLC28A3, SLC34A2, SLC7A2, SLC7A4, SLC7A5, SUN3, SYBU, TACSTD2, TAGLN2, TCF7L1, TEAD1, TET2, TFRC, TGFBR3, TMEM106C, TMEM171, TMPRSS13, TMPRSS2, TSPAN15, VAMP8, WNT7A

Column: 41467_2021_25853_MOESM5_ESM.xlsx-Lineage_genes-geneName; 41467_2021_25853_MOESM4_ESM.xlsx-Lineage_score_genes-geneName
Caption: and projection (UMAP) grouped by cell group: natural human embryos at D5/D6 (n = 54**2**)  Supplementary Data 2
Genes (289): AARS2, ABCG2, ABHD12B, ABHD6, ACE, ACTN1, ADAM15, ADD3, ADK, ALDH1A1, ALPP, AMBN, AMOTL1, ANKRD1, ANKRD45, ANKRD6, ANXA6, APOA1, APOA2, APOBEC3C, APOBEC3D, ARGFX, ARHGAP23, ARHGEF26, ASH2L, ATP6V0A4, ATP6V1B1, ATP8B1, ATP8B2, BASP1, BCOR, BMP2, BMP6, BTLA, C4BPB, CACHD1, CADM1, CALCR, CAMK2D, CAMKV, CAPG, CARMIL1, CASP8, CAST, CBFA2T2, CCDC80, CD24, CD53, CDH11, CDH2, CDHR1, CELA3A, CELA3B, CERS6, CFLAR, CHST2, CITED4, CLDN10, CLDN3, CLDN4, CMBL, CNIH3, COL18A1, COL4A1, COL4A2, CPN1, CPT1A, CREBL2, CRIPTO, CRIPTO3, CTSE, CXCL12, CYP26A1, DAB2, DENND2C, DEPDC7, DNAJC6, DND1, DOCK6, DPP4, DPPA2, DPPA4, DPPA5, DUSP4, DYNLT3, EDEM1, EFNA1, ELOVL6, EMP2, ENPEP, ETV1, ETV4, FABP3, FAM124A, FAM234A, FASN, FBP1, FBXL18, FGF4, FGG, FHL2, FLRT3, FN1, FOLR1, FOXA2, FRMD4B, FRMD6, FRZB, FST, GAB2, GALNT10, GASK1B, GATA2, GATA3, GATA4, GATA6, GCKR, GCNT3, GDF3, GGT1, GK, GLIPR2, GM2A, GNA13, GPC3, GPR161, GPRC5A, GPRC5C, GREB1L, GRHL2, GUCA1A, HABP2, HEY2, HIP1, HMGCR, HNF1B, HNF4A, ID2, IFITM1, IFT25, IGF1, IGSF1, IL23A, ITIH5, JDP2, KCNJ16, KIFAP3, KIT, KLF17, KRT18, KRT19, KRT8, LAD1, LAPTM4B, LARGE2, LDLRAP1, LIM2, LRP2, LRP4, LRRFIP1, MAN1C1, MAP2K6, MAP4K1, MARCKS, MT1X, MTTP, MUC4, MYC, MYCT1, MYL11, MYL4, MYO6, MYOF, NANOG, NGEF, NID1, NID2, NIM1K, NLRP9, NODAL, NOG, NPC2, NRBP2, OLFML1, OSBPL6, OTX2, P3H1, P4HA1, PALLD, PAPSS1, PBX3, PDGFA, PDGFRA, PDLIM1, PDPN, PGM1, PHLDB2, PIK3R1, PIM2, PIP5K1B, PITPNM2, PITX2, PLA2G4F, PLAC8, POMC, POU5F1, PPME1, PPT1, PRCP, PRDM14, PROS1, PRSS8, PRUNE2, PSORS1C2, PTGES, PTK2B, PWWP2B, RAB25, RASD1, RFLNB, RGS5, RNASE1, ROBO1, RRAD, RSPO3, S100A16, S100A6, SALL1, SAT1, SERINC5, SERPINB6, SERPINE2, SH3GL3, SH3PXD2A, SHPK, SLC12A3, SLC16A9, SLC19A3, SLC25A12, SLC28A3, SLC34A2, SLC7A2, SLC7A4, SLC7A5, SLCO2A1, SMAD9, SOX2, SP8, ST6GALNAC3, SUN3, SUSD2, SYBU, SYT13, TACSTD2, TAGLN2, TBC1D16, TCF7L1, TEAD1, TENT5B, TET2, TFRC, TGFBR3, TMEM106C, TMEM123, TMEM171, TMEM88, TMPRSS13, TMPRSS2, TNFRSF8, TNIP3, TRIM2, TRIM56, TSPAN15, UBTD1, UNC5B, UPP1, USP28, UTF1, VAMP8, VASH2, VENTX, VIL1, VSNL1, VWA5A, WNT3, WNT7A, ZIC3, ZSCAN10, ZYG11A

Column: 41467_2021_25853_MOESM4_ESM.xlsx-EPSC_score_genes-Genes
Caption: assigned a lineage score based on a list of well-defined lineage markers (Supplementary Data **1**)  Supplementary Data 1
Genes (1037): AADAT, AARS2, ABCD1, ABCF2, ABHD14A, ABHD17A, ACADSB, ACAT2, ACP2, ACTA2, ADAM23, ADAT1, ADGRG1, ADI1, ADNP, AEN, AFG2B, AHDC1, AIMP2, AJUBA, AKT1S1, ALG14, ALX1, AMDHD2, AMER1, AMH, AMOTL2, ANAPC2, ANGPTL2, ANKFY1, ANKRD1, ANKRD18B, AP4B1, AP5M1, APBA2, APCDD1, APEX2, APLP1, APOO, AREL1, ARFGAP1, ARHGAP17, ARHGEF17, ARHGEF39, ARL2BP, ARL4C, ARMCX1, ARMCX5, ARNT2, ASPN, ASPNAT, ASXL1, ATG4A, ATG4B, ATMIN, ATP6V0D1, ATP6V1B1, ATP6V1D, ATXN1L, AXIN2, B3GALT6, B3GAT3, B3GLCT, B3GNT5, BAZ1A, BBS9, BCAS2, BCL7A, BCL7B, BCL7C, BCLAF1, BCORL1, BEND3, BEX3, BGN, BIN3, BLOC1S4, BMI1, BMP2K, BMP4, BOC, BRCC3, BRD9, BRMS1L, BRPF1, BTRC, C12orf43, C16orf89, C19orf47, C1GALT1C1, C1QTNF6, C1orf159, C1orf54, C21orf91, C5orf24, C6orf47, C7orf25, C8orf58, CA2, CACFD1, CAMK2D, CANT1, CASP2, CBFB, CBX2, CBX6, CBX8, CC2D1B, CCDC102A, CCDC160, CCDC167, CCDC18, CCDC71, CCDC71L, CCDC8, CCDC92, CCDC97, CCKBR, CCND1, CCNF, CCNQ, CCR7, CD82, CD99, CD99L2, CDC27, CDC42EP1, CDC6, CDH11, CDKN1A, CDKN2AIP, CDX1, CEBPD, CELSR1, CEMIP2, CENPB, CENPE, CENPI, CENPV, CEP164, CEP78, CEP85L, CES2, CES3, CETN2, CFAP410, CHAMP1, CHD3, CHD7, CHM, CHMP1A, CHMP6, CHPF2, CHST14, CHST15, CIAO3, CILK1, CITED2, CLYBL, CMTM3, CNKSR3, CNTFR, CNTNAP1, COA7, COL2A1, COL3A1, COL4A5, COL4A6, COL5A1, COL9A2, COLEC12, COMMD3, COMMD3-BMI1, COMMD5, COMMD8, COMMD9, CORO2B, CPE, CPS1, CPSF6, CPT1B, CPTP, CPXM1, CRABP1, CRABP2, CRB2, CREM, CRIP2, CRTC3, CRYBA4, CSF1, CSK, CSTF2, CTDSP1, CTXN1, CUEDC1, CUL5, CXCL11, CYREN, DACT3, DBF4, DBNL, DCTN5, DDI2, DDX17, DDX20, DDX28, DDX3X, DDX42, DDX5, DDX51, DDX52, DEPP1, DERA, DGCR8, DHDDS, DHRS2, DKK1, DLK1, DMTN, DMWD, DNAJA1, DNAJB12, DOCK11, DOLK, DPF1, DPH1, DPYSL4, DPYSL5, DRAXIN, DUSP15, DYRK1B, DYRK2, DYRK3, DZIP1, E2F3, E2F7, ECM1, ECSCR, EDA2R, EED, EEF1AKMT1, EEIG1, EFNB1, EFS, EGFLAM, EHBP1L1, EID1, EID2, EIF1AX, EIF2B1, EIF5, EMILIN1, EML1, ENC1, ENOX2, EOLA1, EOLA2, EPDR1, EPHA4, EPOP, ERBIN, ERCC6L, ETFRF1, EXOC3L1, EXOC6, EXOC7, EXOSC4, EXOSC6, EZH2, F8, F8A2, F8A3, FAAP100, FABP3, FABP7, FADS1, FADS2, FAIM, FAM111B, FAM120C, FAM13B, FAM156A, FAM171A1, FAM171A2, FAM199X, FAM217B, FAM3A, FAM50A, FAM89A, FAM89B, FANCC, FASTKD5, FBLN5, FBXL13, FBXL14, FBXL19, FBXO9, FCHSD2, FDXR, FEN1, FERRY3, FGD1, FGF17, FGF18, FGF3, FGFBP3, FHL1, FIGNL2, FJX1, FKRP, FNDC5, FOLR1, FOSL1, FOXB1, FOXI3, FOXP4, FRS2, FSAF1, FST, FZD1, FZD10, FZD2, G6PD, GAD1, GAS6, GBA1, GBP5, GBX2, GCFC2, GDF11, GDPD2, GEMIN4, GINS2, GINS3, GJA5, GLIPR2, GMNN, GNG11, GNL3L, GPATCH3, GPATCH8, GPCPD1, GPKOW, GPR162, GPSM1, GSPT2, GTF2H1, GYG2, GYPC, GZF1, H2AX, HAND1, HAUS5, HCCS, HDAC6, HDAC8, HEG1, HES3, HEXIM1, HGSNAT, HIPK3, HMGN2, HNRNPH2, HOXA1, HOXB1, HOXB2, HP1BP3, HPRT1, HS6ST2, HSD17B10, HTATSF1, ID3, IDH3G, IER5, IER5L, IFI6, IFNAR1, IFT54, IGDCC3, IGDCC4, IGF2, IGFBP5, IKBIP, IKBKG, IL13RA1, INAVA, INHBA, INPPL1, INSYN1, INTS5, IP6K1, IQCC, IRX1, IRX2, ISLR, ITIH5, JADE2, JADE3, JAKMIP2, JMJD4, KCTD15, KIAA0232, KIAA0753, KIAA1586, KIF18B, KIF4A, KIF7, KIN, KITLG, KLF11, KLHDC8B, KLHL13, KLHL15, KLHL22, KLHL4, KRABD3, KRABD4, KRT19, LAGE3, LANCL2, LCMT2, LDOC1, LEF1, LHFPL6, LIMCH1, LINGO1, LOXL1, LPAR4, LRCH3, LRIG3, LRP3, LRRC14, LRRC4, LRRN2, LSS, LTV1, LUZP1, MAB21L3, MACROH2A1, MACROH2A2, MAD2L1BP, MAEA, MAF, MAGED1, MAGED2, MAGED4, MAGED4B, MAGEH1, MAGOHB, MALT1, MAP2, MAP2K4, MAP3K11, MAP3K20, MAP7D1, MAPK1IP1L, MAPK8IP2, MAPRE3, MARCKS, MAT2A, MBD3, MBNL3, MCOLN1, MCTS1, MECP2, MED12, MED17, MEIS2, MEPCE, METTL1, MEX3A, MEX3B, MIGA2, MINDY3, MIXL1, MLLT11, MLLT6, MMGT1, MMP2, MN1, MOB3A, MOCS3, MRAS, MRM2, MRPL55, MRTO4, MSL3, MSRB1, MSRB3, MSTO1, MSX1, MSX2, MTERF2, MTM1, MTMR1, MVB12B, MYD88, MYL4, MYL7, NAALAD2, NANP, NAP1L3, NAP1L5, NAV1, NBPF1, NBPF10, NBPF12, NBPF14, NBPF15, NBPF9, NCALD, NCAPG, NCKAP5L, NCOA5, NCOA6, NDN, NDST1, NDUFB11, NEIL3, NETO2, NEXN, NFIB, NFIX, NFRKB, NHS, NICOL1, NIN, NISCH, NKAIN4, NKAPD1, NKD1, NKRF, NKX1-2, NKX6-1, NOL8, NOL9, NONO, NOP56, NOP58, NOTCH2, NOTUM, NQO1, NR2F1, NRGN, NRIP1, NRSN2, NSDHL, NSF, NSMF, NSRP1, NTN1, NTRK2, NUCB2, NUP50, NUP62, NXF1, NXT2, NYNRIN, OAF, ODC1, OFD1, OPA3, OPHN1, ORC5, OVCA2, PABIR2, PABIR3, PAFAH1B1, PAMR1, PANX1, PARVA, PAX3, PBDC1, PC, PCBP4, PCDH18, PCDHGC3, PCF11, PCLAF, PCNA, PCNT, PCNX3, PCYT1A, PCYT2, PDE1B, PDE3B, PDF, PDGFRB, PDZD11, PGRMC1, PHC2, PHF2, PHF20L1, PHF23, PHF6, PHLDA3, PHOX2A, PHTF1, PIGA, PIGQ, PIGW, PIK3R3, PIR, PITX1, PITX2, PJA1, PKNOX2, PLAC1, PLAGL1, PLAGL2, PLAT, PLCD1, PLCL2, PLEKHG2, PLEKHO1, PLXNA3, PMM2, PNMA1, POGLUT1, POLA1, POLE2, POLR1A, POLR3B, POLR3H, POM121, POM121C, POMK, PON2, POP1, POP4, PPM1D, PPP1R10, PPP1R8, PPP4R3A, PRAC1, PRDM2, PRDM4, PRICKLE1, PRKX, PRMT7, PROS1, PRR12, PRR3, PRSS23, PRTG, PSEN2, PSKH1, PSMD10, PSME3, PSMG1, PSPC1, PTCH1, PTCHD4, PTPN21, PTX3, PUDP, PXMP2, PYCR3, PYM1, RAB11FIP3, RABL2A, RABL2B, RAI1, RALGDS, RALGPS2, RANBP10, RAP2C, RASL10B, RBAK, RBBP6, RBM10, RBM12, RBM28, RBM3, RBM5, RBMX2, RBMXL1, REV1, RFC3, RGMA, RGS5, RHOBTB3, RIC8A, RING1, RIPK1, RLF, RLIM, RNF103, RNF145, RNF25, RNF40, RNF43, ROR2, RPP25L, RPRD2, RPS27L, RPS6KA3, RPUSD1, RRAGB, RRM2, RRP1, RRP36, RRP7A, RTL5, RTL6, RTL8B, RTL8C, RUFY2, RUNDC1, SACS, SALL1, SANBR, SASS6, SCAMP4, SCARF2, SCML1, SCML2, SDC1, SDHAF2, SDK2, SDSL, SEMA3B, SEMA3C, SEMA6C, SERTAD2, SESN1, SETBP1, SETD1A, SETD1B, SETD4, SETMAR, SETX, SF1, SFMBT1, SFXN2, SGF29, SH3BGRL, SH3BP5L, SH3KBP1, SH3PXD2B, SHANK3, SHISA3, SHROOM2, SIK1, SIRT2, SKAP2, SLBP, SLC10A3, SLC12A7, SLC16A2, SLC16A9, SLC25A14, SLC27A4, SLC2A6, SLC35A4, SLC35F6, SLC38A1, SLC38A12, SLC38A7, SLC61A1, SLC66A2, SLC6A8, SLC6A9, SLC9A6, SLF2, SMAP2, SMARCA1, SMARCD3, SMC1A, SMG8, SMO, SMPD1, SMYD2, SNAI2, SNAPC4, SNAPIN, SNX12, SNX4, SOAT1, SOCS3, SOCS6, SOX12, SP5, SP6, SPA17, SPAG1, SPANXB1, SPANXC, SPATA33, SPHK2, SPIN2B, SPIN3, SPIN4, SPRTN, SPSB4, SRC, SRCAP, SREBF1, SRRT, SRSF2, SRSF3, SRSF5, SRSF6, SRSF7, ST3GAL2, STARD7, STEEP1, STK17A, STK36, STK38, STOX1, STRA6, STRIP1, STX18, SULT1A1, SURF6, SUV39H1, SUV39H2, SYAP1, SYDE1, TAB3, TADA2A, TAF1, TAF6L, TAF9B, TAOK2, TASOR, TBC1D13, TBC1D25, TBL1X, TBL2, TBX15, TBX5, TCEAL8, TCEAL9, TCF25, TCF7, TCHP, TDG, TEDC1, TEK, TELO2, TESK1, TFDP1, TGFBR1, TGFBRAP1, TGS1, THAP12, THAP7, THBS3, THOC2, TIGAR, TIGD5, TIMM8A, TIPIN, TK1, TLCD3A, TM7SF2, TMEM109, TMEM115, TMEM127, TMEM132A, TMEM132C, TMEM138, TMEM164, TMEM185A, TMEM201, TMEM222, TMEM237, TMEM250, TMEM278, TMEM35A, TMEM88, TMEM98, TMSB15A, TMSB15B, TNFRSF10D, TNFRSF19, TNMD, TNNC1, TNNT2, TNS3, TOE1, TOMM34, TP53BP1, TP53I11, TP53I3, TP53RK, TRAF3, TRAK2, TRAM2, TRIM22, TRIM3, TRIM36, TRIM5, TRMT2B, TRMT6, TRMU, TRO, TRPM7, TSKU, TSPAN11, TSPAN14, TSPAN18, TSPAN6, TSPYL2, TSPYL4, TSSC4, TTC12, TTC3, TUBA1A, TWSG1, TYMS, U2SURP, UBE2A, UBE2J1, UBL4A, UBQLN2, UBTF, UHRF1, UMPS, UPF3B, USP11, USP16, USP27X, USP3, USP42, USP47, USP51, UTP14A, UTP3, UTP4, VAMP7, VDAC3, VGLL4, VMA12, VMA21, VPS18, VPS36, VPS54, VPS9D1, WBP4, WDR13, WDR6, WDR73, WFIKKN1, WLS, WNK3, WNT10B, WNT5B, WNT8A, WTIP, XIAP, XPA, YAF2, YJU2, ZBED1, ZBTB1, ZBTB2, ZBTB22, ZBTB26, ZBTB33, ZBTB38, ZBTB39, ZBTB45, ZBTB9, ZC3H4, ZC4H2, ZCCHC24, ZDHHC9, ZFP30, ZFP36L2, ZFP69, ZFTA, ZFX, ZIC3, ZIK1, ZKSCAN2, ZMAT3, ZMPSTE24, ZMYM3, ZNF107, ZNF114, ZNF124, ZNF135, ZNF180, ZNF189, ZNF200, ZNF266, ZNF268, ZNF274, ZNF275, ZNF286A, ZNF302, ZNF347, ZNF35, ZNF358, ZNF362, ZNF37A, ZNF385A, ZNF385C, ZNF410, ZNF416, ZNF423, ZNF428, ZNF440, ZNF45, ZNF468, ZNF48, ZNF480, ZNF503, ZNF512B, ZNF518B, ZNF521, ZNF552, ZNF611, ZNF614, ZNF618, ZNF625, ZNF629, ZNF672, ZNF689, ZNF703, ZNF71, ZNF711, ZNF747, ZNF75A, ZNF765, ZNF771, ZNF777, ZNF786, ZNF84, ZNF853, ZSCAN25, ZSCAN32, ZWINT
